Paper: PMC3581803
Source: Rummagene, which extracts columns of genes from supplementary tables. Genes are given as human symbols even where the study used another organism, and not in the table's order.

Column: v1.xml-Table_1-no_a
Genes (7): C7 C4A C9 C12orf57 C3 C5 C6
